Paper: PMC11450136
Gene lists read by software from the paper's tables and supplementary files (Rummagene). Names were converted to human gene symbols, whatever the organism studied; row order is not kept.

Column: 12072_2024_Article_10667.nxml-Table_1-Gene
Genes (19): ADH1B, MTTP, PNPLA3, PTPRD, PSD3, APOH, FTO, INSR, TM6SF2, APOB, APOE, TOR1B, GCKR, GUSB, PNPLA2, SREBF1, MTARC1, TRIB1, GPAM

Column: 12072_2024_Article_10667.nxml-Table_2-Gene
Genes (13): HSD17B13, HFE, ATG7, SERPINA1, CDKN1A, MERTK, FNDC5, ENPP1, IRS1, CP, KLF6, PCSK7, TERT
